Gene lists read by software from the paper's tables and supplementary files (Rummagene). Names were converted to human gene symbols, whatever the organism studied; row order is not kept.

Genes (10): CORO1A, PNP, PTPRC, ADA, AK2, JAK3, LCK, LIG4, FOXN1, IL7R
Column: v1.xml-Table_1-Unnamed_0

Paper: PMC4474477
